Paper: PMC7817997
Gene lists read by software from the paper's tables and supplementary files (Rummagene). Names were converted to human gene symbols, whatever the organism studied; row order is not kept.

Column: Table_4.DOCX-0-Gene_symbol
Caption: were upregulated and 77 that were downregulated in IgAN samples relative to healthy controls (**Supplementary Table 4**)  DEGs in dataset GSE37460  Click here for additional data file
Genes (179): FN1, RAPGEF4, ALDH6A1, F8, FXYD6, HYAL2, JCAD, FBP1, TFRC, CXCL14, CERT1, RALA, TYROBP, PAH, TCIM, GMFG, COL15A1, LY96, GK, LPAR6, KDR, TSPAN13, GLYAT, SNAI2, CRISPLD2, CDH5, ITGB2, HOXA7, APOD, SYNE2, PLPP3, PLK2, EGR2, LTF, SOSTDC1, GATA3, CD93, XAF1, CYCS, SLC22A6, CNIH4, HLA-DQB1, FCN3, TGFBI, C1QA, ECM1, ID1, SLC13A3, DPP8, CYP27B1, SLC17A3, CD52, IGF1, HAO2, RIDA, KLF10, GDF15, IL13RA2, RWDD3, RIPK4, SLCO2A1, AGT, SIK1, SLC17A1, SRPX, MECOM, G6PC1, SLC22A8, APOH, ALB, XPNPEP2, FOXO3, SLC14A1, ZNF160, ACE2, POSTN, PTPRB, GIMAP4, ATF3, UMOD, ST3GAL1, NFIL3, PECAM1, PCK1, HBB, SOX18, NCF2, COL6A3, DPYS, RCAN2, SLC10A2, HBA2, VSIG4, CFD, KLF13, COL1A2, GBP2, GBA3, UPB1, FABP1, MT1G, EDNRB, NR4A1, SUPT16H, TMSB15A, DNAJC12, GSTA1, SLCO3A1, CD53, GHR, MAGT1, GLTP, APOM, GOLT1B, SLC7A9, DYSF, PCYOX1, PYCARD, TCF4, SOX17, KLF2, MATN2, IL10RA, TRIB1, TSPAN2, CISH, S1PR1, C1QB, AGTR1, FCN1, PBLD, FTCD, FGL2, NR4A2, COL4A1, ARHGAP45, EXOSC10, SLC22A11, FOS, ACY1, PCDH12, RBP4, ARID5B, PDGFRA, ACTA2, SLC27A2, MPHOSPH8, HCLS1, SERPINA6, RCBTB1, ARHGEF6, EGR1, AZGP1, PRODH2, GIMAP6, EGR3, NPY1R, NETO2, TNPO1, PSG5, HTR2B, IGFBP1, FOSB, NNMT, CDH13, SERPINA1, HLX, PLG, KNG1, PHLDA2, ISG15, SERPINA5, HPD, IFI44L, ZNF148, SLC2A2, AFM, MS4A4A, ALDH1L1

Column: fgene-11-595757.nxml--Hub_genes
Caption: as the genes with the highest potential diagnostic value for IgAN (Figure 3D and **Table 3**)  Receiver-operating characteristic curve analysis of five hub genes for IgANACAT2C1QAPOSTNGATA3FGL2
Genes (5): FGL2, POSTN, C1QA, ACAT2, GATA3

Column: Table_8.DOCX-0-Gene_symbol
Caption: and the top 15 DEGs identified using the stress and betweenness algorithms of cytoHubba (**Supplementary Table 8**)  Top 15 upregulated overlapping DEGs identified using the stress and betweenness algorithms in cytoHubba  Click here for additional data file
Genes (15): TYROBP, ISG15, CD52, ITGB2, NCF2, CD53, FN1, ACTA2, IL10RA, GATA3, COL1A2, C1QA, POSTN, FGL2, TGFBI

Column: Table_5.DOCX-0-Gene_symbol
Caption: including 138 that were upregulated and 61 that were downregulated compared with the control (**Supplementary Table 5**)  DEGs in dataset GSE104948  Click here for additional data file
Genes (198): GHR, PDK4, ARPC1B, TNFSF10, FN1, GBP2, RIDA, PLAC8, GSTA1, ADAMTS5, S100A8, LYN, C3AR1, FCGR3B, TLN2, PRSS23, PHLDA2, FTCD, CFD, PTPRC, LCP1, GPR65, ZNF189, RASSF2, LY96, MECOM, CHI3L1, COL1A2, IFI30, BMP2, CYP26B1, RAPGEF5, C1orf21, LTF, AFM, FKBP5, CD36, TNFRSF12A, TYROBP, SOSTDC1, LST1, IFI27, EVI2A, IDO1, DIP2C, UMOD, TGFBI, CD53, EVI2B, ADGRE5, APOBEC3A, JCAD, LEFTY1, PYCARD, DEFB1, SDC1, CORO1A, HLX, CSTA, CXCL10, SLC22A8, CALML3, KCNK5, NME1, FGL2, GBP1, MEF2C, XYLT1, TIE1, TCIM, PCK1, LPL, RNASE6, G6PC1, FBXO21, HCLS1, LPIN1, IGF1, USP9Y, GZMA, SLC6A16, CD300A, TLR2, CSF1R, HMOX1, MS4A6A, MX1, GATA3, CYBB, NMI, RASL11B, TNFAIP8, TAGLN, FABP1, SOWAHC, CYTIP, CD14, PTPRE, SLC19A2, LRRC2, CEMIP2, CCL2, POSTN, CCL4, THBD, TFPI2, FGR, MT1X, MYL9, DPEP1, ITGAM, EMP1, CXCR4, TSPAN13, LAPTM5, MNDA, UPB1, PRODH2, IFITM1, TSC22D3, CD48, MICB, DOCK2, COL4A2, ANXA1, ISG20, MAOA, APLNR, TLR1, USP46, LPAR6, ACTN1, FCER1G, SLC27A2, TNFRSF1B, GIMAP4, IL10RA, DKK3, MX2, CACNB2, NCF2, ZBTB16, ESM1, RAC2, PSMB9, PTGER2, PXDN, CSF2RB, CALHM2, LY86, JPT1, ARG2, CTSS, C1QA, SLC37A4, GLIPR1, CCDC91, EPHX1, PAH, COL3A1, IFI44, CYP17A1, CXCL14, NETO2, GEM, HBB, GMFG, HCK, COL6A3, HPD, TIMP1, CX3CR1, ISG15, LYZ, TMSB15A, CPVL, TIGAR, PPP1R3C, ELOVL4, SLC17A3, IFI44L, UCP2, ADAMTS1, DLG5, ACTA2, FHL2, APOH, ALB, FCN1, CASP1, CKLF, PBLD, OAS1, ITGB2, CD52, FPR1, CYP27B1, AOAH

Column: Table_10.DOCX-0-Gene_symbol
Caption: 0.82 and GS = 0.66 and eGFR (MM = 0.82 and GS = −0.67) (**Supplementary Table 10**)  GS and MM of genes and clinical features of IgAN in the royalblue module  Click here for additional data file
Genes (90): RAPH1, RGS1, STK17B, CDH13, HS3ST3A1, CAVIN2, C8orf82, NABP2, ERMAP, CCDC66, COL4A1, GLT8D2, EBF1, POSTN, COL5A2, LIAS, IL32, NOP14, ZNF782, NSG1, CNGA1, TP53I3, GTF2E1, PLA2G15, FRZB, CCDC8, IGFLR1, NUDT10, ATP1A2, ARSK, HEATR5B, TMIE, CYSLTR1, ATF3, VCAM1, COL4A2, PYROXD2, DAAM2, SYNPO2, SLPI, CD33, NDC80, BAZ2B, SRGAP3, ADAM12, SLF1, GATA3, TTR, PIM1, THBD, ZNF814, ZNF706, IMPDH2, TCIRG1, TTC32, CPTP, ZC4H2, S1PR3, SAMD1, TPM4, LHPP, CCM2, GLIPR1, SLC35E2B, EMILIN1, DUSP4, FGD1, BHLHE40, C2CD4A, AGTR1, TAC1, LIPG, CCN4, ZNF18, PCDH17, NSUN7, ENTR1, GPX2, DEPP1, GPR183, SLCO4A1, SPRY3, PDGFD, FAM107A, PYGO1, CFB, CH25H, ST3GAL5, FAP, ZNF573
